Paper: PMC3789192
Source: Rummagene, which extracts columns of genes from supplementary tables. Genes are given as human symbols even where the study used another organism, and not in the table's order.

Column: cddis2013334x1.doc-1-TLRs
Caption: Click here for additional data file
Genes (10): TLR9, TLR10, TLR3, TLR5, TLR6, TLR1, TLR4, TLR2, TLR8, TLR7
